Paper: PMC12215689
Source: Rummagene, which extracts columns of genes from supplementary tables. Genes are given as human symbols even where the study used another organism, and not in the table's order.

Column: 41598_2025_Article_3466.nxml-Table_2-Gene
Genes (5): GAPDH, CXCR4, GPC5, SULF2, GPC3
